Paper: PMC3221817
Source: Rummagene, which extracts columns of genes from supplementary tables. Genes are given as human symbols even where the study used another organism, and not in the table's order.

Column: v1.xml-Table_1-Receptor
Genes (7): IFI16, LRRFIP1, NOD2, TLR3, TLR4, TLR9, ZBP1
